Gene lists read by software from the paper's tables and supplementary files (Rummagene). Names were converted to human gene symbols, whatever the organism studied; row order is not kept.

Genes (6): AMBN, CALB1, CD34, DMP1, DSPP, MYC
Column: SCI2016-3453890.nxml--Gene_symbol
Caption: to investigate these differentially expressed genes further, data with a more stringent threshold of **3**  Representative differentially expressed genes with higher expression levels in dental pulp tissue than in umbilical cordBiomineral tissue developmentDMP1CALB1MMP20AMBNDSPPALPLDLX1LHX8CA2RUNX2LEF1PAX9MSX1WNT10ADevelopmental processDLX3ADAM22NESBMP7BMPR1BMSX2COL11A2BMP5TBX3MBPDLX6NRCAMSNAI1HLFBMP2Physiological processSCN7AAPODPLATCD52CYGBMYOTSignal transduction and regulationPTNWNT5ANCAM1NCAM2RASGRF2CHN1METCell regulation and proliferationRELNMEGF10EPCAMPDGFDCLUVEGFCMSI2DBC1TGFB1IGFBP6Cytokine, chemokine, and immune responseIGHDCXCL14SELEMX1IFI44CX3CL1CFI

Genes (57): ADAM22, ALPL, AMBN, APOD, BMP2, BMP5, BMP7, BMPR1B, CA2, CALB1, CD52, CFI, CHN1, CLU, COL11A2, CX3CL1, CXCL14, CYGB, DLX1, DLX3, DLX6, DMP1, DSPP, EPCAM, HLF, IFI44, IGFBP6, LEF1, LHX8, MBP, MEGF10, MET, MMP20, MSI2, MSX1, MSX2, MX1, MYOT, NCAM1, NCAM2, NES, NRCAM, PAX9, PDGFD, PLAT, PTN, RASGRF2, RELN, RUNX2, SCN7A, SELE, SNAI1, TBX3, TGFB1, VEGFC, WNT10A, WNT5A
Column: SCI2016-3453890.nxml--Functional_category

Paper: PMC4819116
